Paper: PMC8849259
Gene lists read by software from the paper's tables and supplementary files (Rummagene). Names were converted to human gene symbols, whatever the organism studied; row order is not kept.

Column: SYB2-16-28.nxml--Primers
Caption: performed through TAKARA PrimeScript RT Master Mix (RR036A), and qRT‐PCR with SYBR Green Premix (RR4**2**)  The primers used in qRT‐PCRβ‐actinCXCL8IL‐6IL‐1BICAM1CCL4CXCL1CXCL2PTGS2IL‐1CXCL20
Genes (6): CXCL2, ICAM1, PTGS2, CXCL1, CCL4, CXCL8
